Gene lists read by software from the paper's tables and supplementary files (Rummagene). Names were converted to human gene symbols, whatever the organism studied; row order is not kept.

Genes (18): NDUFA6, ERAP2, ZSCAN10, TLCD2, GNPDA1, BBOX1, FAM3D, LTF, ACOT9, LASP1, OTULIN, CMC4, ZNF711, MAP2, TOMM5, CTBP2, ADAMTS3, PDHA1
Column: btab074.pdf-3-Gene

Paper: PMC8352507
